Source: Rummagene, which extracts columns of genes from supplementary tables. Genes are given as human symbols even where the study used another organism, and not in the table's order.

Genes (122): ADAM2, ADAM28, ADAMTS10, ADARB2, AHSP, ANKRD22, ATF1, ATP10D, BAZ1B, BET1, CATSPER3, CBR4, CDKAL1, CEP162, CERK, CHSY1, CPN1, CPNE8, CPSF6, CREB3L2, CTSS, DAB2, DDX39A, DRGX, ECPAS, EFNA5, EP400, EPAS1, EPHA10, ERC2, EVL, FGF9, FRMD4A, FSD1L, GABPB2, GAD1, GAK, GFI1, GJA1, GJA5, GLYR1, GPR37, HCAR2, HDAC4, HIGD1B, HIVEP1, HMGB1, IFRD1, IGFBP5, JAZF1, KANSL2, KBTBD11, KIFC1, KLF12, KLF5, LCE1C, LMOD2, LRRC47, LY86, MACIR, MAP1S, MDH1, MKLN1, MYADML2, MYO1D, NAA16, NACA2, NSD2, NSRP1, NUDT3, OPLAH, OR10G9, PCNX1, PDCD11, PIWIL4, PLCH1, PLEKHG1, POLH, POU2AF2, PPP2R5E, PRKCZ, PRKD3, PRRG4, PRXL2C, PTEN, RAB19, RB1, REV3L, RGS6, RIMBP2, RNASEL, SCAF1, SKIC3, SKIDA1, SLC45A4, SLCO1B3, SMCO4, SMYD2, SNRNP70, SRBD1, SRGAP1, SRP19, STK38L, TAOK3, TCP10L, TENM2, TMEM89, TP53RK, TRIM27, USP13, USP24, VIM, WDR20, WDR87, WIPF1, WIPI1, XXYLT1, ZDHHC11, ZFAND3, ZNF541, ZNRF1, ZPLD1
Column: 13148_2017_345_MOESM1_ESM.xlsx-DiffMeth_FAS_NormBack_illumina-Unnamed_7
Caption: a detection P value ≤0.05. After n-3 FA supplementation, 308 CpG sites, assigned to 23**1**  Differentially methylated probes after the n-3 FA supplementation. Description of data: List of all 308 differentially methylated probes (FDR-corrected DiffScore ≥│13│~ P ≤ 0.05). (XLSX 42 kb)

Paper: PMC5405524
